Paper: PMC13596465
Source: Rummagene, which extracts columns of genes from supplementary tables. Genes are given as human symbols even where the study used another organism, and not in the table's order.

Column: NIHPP2026.09.16.752145v2-supplement-1.pdf-0-CD55
Genes (24): DNASE1L1, DAG1, CD99L2, SEMA4D, PLXNA1, SLC39A14, CD300A, CD300LF, PLXND1, ACTB, LTBR, IFNAR1, DCBLD1, HSPA1B, IL10RB, SLC19A1, EFNB1, DSP, DSG1, BTN3A1, IFNGR1, SLC26A2, SEMA4B, CNNM4

Column: NIHPP2026.09.16.752145v2-supplement-1.pdf-0-CNNM4
Genes (23): HSPA1B, CD55, SLC39A14, HLA-DPA1, IFNAR1, PLXNA1, JUP, ITGAV, LY9, PLXNC1, CACHD1, IFNAR2, PLXND1, BTN2A1, LRP6, IGF1R, DCBLD2, CD99L2, DAG1, BTN3A1, PLXNB1, ACTB, RTN4R
